Source: Rummagene, which extracts columns of genes from supplementary tables. Genes are given as human symbols even where the study used another organism, and not in the table's order.

Genes (5): C2, C3, C4A, DIO2, DIO3
Column: 41598_2020_69828_MOESM3_ESM.xlsx-alpha_males-Unnamed_3
Caption: affected the overall diversity of microbial communities acquired by newly emerged adult males (Table **S1**)  Supplementary Table S1

Paper: PMC7393158
